Paper: PMC7666747
Source: Rummagene, which extracts columns of genes from supplementary tables. Genes are given as human symbols even where the study used another organism, and not in the table's order.

Column: CAM4-9-8589-s006.xlsx-deg_circ_mi_m_last-GeneSymbol
Caption: Supplementary Material  Click here for additional data file
Genes (158): ADAM12, ADAMTS18, ADGRG2, AHNAK, AMER2, ANLN, ARGFX, ARHGAP39, ARL4D, AUNIP, BIRC5, BTG2, C11orf86, C3orf70, CABP5, CADPS, CAMK2G, CCNE1, CDH11, CDK6, CDKN1A, CELF2, CFAP65, CHAC1, CHEK1, CLCN4, COL7A1, CSMD1, DDR2, DIXDC1, DKC1, EIF4E3, ELF5, ENDOU, EPHA4, EPHA7, ESM1, ESRRG, F2RL2, FAM131B, FANCI, FBLN1, FLNC, FLRT1, FOXP2, GABRA2, GAL3ST3, GDPD2, GDPD5, GNG7, GPM6B, GRIK2, GRIN2A, GRIN2B, HCN1, HMGA2, HOXC8, IGF2, IGF2BP2, IL36RN, INHBE, ITGA11, JPH1, KCNN3, KIAA1549L, KIRREL3, KLF4, KLHL13, LEFTY1, LHX3, LHX9, LMNB2, LOXHD1, LRFN4, LRRC2, MAGEB1, MAOA, MAPK10, MAPT, MCC, ME1, MEIS2, MFAP5, MMP9, MPP2, MUC21, MYB, MYLK2, NCAPG2, NCKAP5, NDRG4, NEXMIF, NFASC, NFIA, NNAT, NOX1, NPAS3, NPTX1, NPTXR, NRXN1, NRXN3, NTRK3, OSBPL3, OSM, PAIP2B, PALM2AKAP2, PAX9, PBX1, PDE11A, PDE5A, PKDCC, PLAU, PPM1K, PRIM2, PROX1, RAB3B, RAD51, RBL1, RBM46, REEP1, RGS4, RIMS3, RNF150, RNF217, RORA, RRM2, RSPO4, RUNX1, SAMD7, SATB1, SEMA4A, SH2D4B, SIM1, SKA1, SKA3, SLITRK4, SMPD3, SNRPD1, SOWAHA, SOX5, STAC2, STMN2, SYT13, SYT7, TDRP, TNFAIP2, TNFSF11, TOP2A, TPRG1, TRPM2, TUB, TUBB2A, UAP1L1, UNC5D, UPK1A, VCAN, ZER1, ZNF365
